Source: Rummagene, which extracts columns of genes from supplementary tables. Genes are given as human symbols even where the study used another organism, and not in the table's order.

Genes (24): NAMPT FBP1 TKFC MAT1A BST1 RANBP9 SIRT6 CAVIN1 TTPAL SIRT2 FHL2 SIRT1 SIRT5 SIRT4 PADI2 AHCY EGFR AOX1 HSPA8 SIRT7 SIRT3 SLC25A1 CD38 BHMT
Column: 41419_2022_Article_4713.nxml--Name
Caption: was reported that RAN-binding protein 9 (RANBP9) interacted with NNMT by yeast two-hybrid screening [**3**]  The interacting proteins of NNMTPTRFAOX1EGFRFHL2NAMPTSIRT1SIRT5SIRT4SIRT7SIRT3BST1CD38SIRT2SIRT6RANBP9TTPALBHMTFBP1DAKMAT1AHSPA8SLC25A1SELENBP2AHCYPAD1PAD2

Paper: PMC8956669
